Paper: PMC6669962
Source: Rummagene, which extracts columns of genes from supplementary tables. Genes are given as human symbols even where the study used another organism, and not in the table's order.

Column: fnins-13-00760.nxml--Gene
Caption: mRNA relative expressions were normalized to control group. The primer sequences are listed in **Table 1**  Primer sequences for qRT-PCRHO-1NQO1SOD2IL-6IL-10TNFαGAPDH
Genes (6): GAPDH, HMOX1, IL10, IL6, NQO1, SOD2
